Paper: PMC10349871
Source: Rummagene, which extracts columns of genes from supplementary tables. Genes are given as human symbols even where the study used another organism, and not in the table's order.

Column: 41598_2023_38134_MOESM1_ESM.docx-4-Target
Caption: of compounds used in the screening and their targets are listed in Supplementary Tables **S1**  Supplementary Information
Genes (6): CTSB, DPP4, MAPK1, MAPK8, MIF, TREM1

Column: 41598_2023_38134_MOESM1_ESM.docx-5-_Target_Name; 41598_2023_38134_MOESM1_ESM.docx-6-_Target_Name
Caption: of compounds used in the screening and their targets are listed in Supplementary Tables **S1**  Supplementary Information
Genes (5): CTSB, MAPK1, MAPK8, MIF, TREM1
